Paper: PMC12676485
Gene lists read by software from the paper's tables and supplementary files (Rummagene). Names were converted to human gene symbols, whatever the organism studied; row order is not kept.

Column: fonc-15-1686070.nxml-Table_1-Alteration
Genes (5): PALB2, FGFR2, EGFR, AR, ERBB2
